Source: Rummagene, which extracts columns of genes from supplementary tables. Genes are given as human symbols even where the study used another organism, and not in the table's order.

Genes (11): ARID1A, ARID1B, BRCA1, CREBBP, HDAC8, NSUN2, POGZ, SKIC2, SLC35C1, TAF1, VPS13B
Column: v1.xml-Table_2-Gene

Paper: PMC8197629
